Paper: PMC7082630 (part 2 of 2)
Source: Rummagene, which extracts columns of genes from supplementary tables. Genes are given as human symbols even where the study used another organism, and not in the table's order.

Column: mmc3.xlsx-Ranking_of_targets-Gene_name
Genes (1705): AADAT, AAGAB, AARS1, AARS2, AARSD1, AASDHPPT, ABCE1, ABCF1, ABCF3, ABHD11, ABHD14B, ABI1, ABLIM1, ABRAXAS2, ACAA1, ACACA, ACAD9, ACADS, ACADSB, ACADVL, ACAP2, ACAT1, ACBD3, ACIN1, ACLY, ACO2, ACOT11, ACOT7, ACOT9, ACOX1, ACP2, ACSS2, ACTA1, ACTG1, ACTL6A, ACTN1, ACTN4, ACTR1A, ACTR1B, ADD3, ADH5, ADISSP, ADNP, ADRM1, ADSL, ADSS2, AFDN, AGL, AGPS, AHCY, AHCYL1, AHNAK2, AHSA1, AIDA, AIFM1, AIP, AK2, AK3, AK4, AK6, AKAP12, AKR1A1, AKR7A2, AKT1, AKT1S1, AKT2, ALDH18A1, ALDH1A3, ALDH1B1, ALDH2, ALDH4A1, ALDH5A1, ALDH6A1, ALDH7A1, ALDOA, ALDOC, ALG13, ALYREF, AMDHD2, AMPD2, ANKFY1, ANKMY2, ANKRD17, ANLN, ANP32B, ANXA1, ANXA11, ANXA2, ANXA3, ANXA4, ANXA6, ANXA7, AP1B1, AP1G1, AP1M2, AP1S1, AP1S3, AP2A1, AP2A2, AP2B1, AP2M1, AP3B1, AP3D1, AP3M1, AP3S1, APEH, APEX1, API5, APIP, APPL1, APRT, ARCN1, ARF1, ARF5, ARF6, ARFGEF2, ARFIP2, ARHGAP1, ARHGAP12, ARHGAP17, ARHGAP18, ARHGAP27, ARHGAP29, ARHGDIA, ARHGEF1, ARHGEF16, ARHGEF18, ARHGEF7, ARIH1, ARIH2, ARK2N, ARL2BP, ARL3, ARL8A, ARL8B, ARMH3, ARPC1A, ARPC1B, ARPC2, ARPC3, ARPC4, ARRB2, ARSB, ASAH1, ASAP1, ASH2L, ASL, ASMTL, ASNS, ASPSCR1, ASRGL1, ASS1, ATF2, ATF7IP, ATG12, ATG16L1, ATG5, ATG7, ATIC, ATOX1, ATP5F1A, ATP5F1B, ATP6V1A, ATP6V1B2, ATP6V1C1, ATP6V1E1, ATP6V1H, ATXN10, ATXN2L, AVEN, AVL9, B3GLCT, BABAM1, BAG1, BAG2, BAG3, BAG4, BAG6, BAIAP2, BCL2L2, BCL9L, BCLAF1, BICD2, BIN1, BKGD, BLOC1S3, BLVRA, BOLA3, BORCS5, BPHL, BPNT1, BRCC3, BRD2, BTF3, BUB1B, BUD31, BZW1, BZW2, C11orf58, C12orf43, C17orf75, C19orf53, C1orf52, C2orf69, C8orf82, CAB39, CALB2, CALCOCO2, CALD1, CAMK1, CAMSAP2, CAND1, CANX, CAPN2, CAPRIN1, CAPZA1, CAPZA2, CAPZB, CARM1, CARMIL1, CARMIL2, CARS1, CASK, CASP3, CASP6, CASP7, CAST, CAVIN1, CBL, CBX5, CCAR1, CCDC134, CCDC50, CCDC86, CCDC91, CCND1, CCS, CCT3, CCT5, CCT6A, CCT7, CCT8, CD2AP, CD44, CDC16, CDC34, CDC37, CDC37L1, CDC73, CDH1, CDK1, CDK11B, CDK4, CDK5, CDK5RAP3, CDKN1B, CDKN2AIP, CDYL, CERT1, CETN3, CFAP20, CFL1, CFL2, CGN, CHAF1B, CHCHD4, CHD4, CHEK1, CHML, CHMP3, CHORDC1, CHTF8, CIAO2A, CIAPIN1, CKAP5, CKB, CKMT1A, CLIC1, CLIC4, CLINT1, CLNS1A, CLPP, CLPX, CLTC, CLUH, CLYBL, CMPK1, CMTR1, CNBP, CNDP2, CNN2, CNN3, CNOT1, CNP, CNPY3, COA7, COL6A1, COL6A2, COLGALT1, COMMD3-BMI1, COMMD4, COMT, COPA, COPB1, COPB2, COPG1, COPG2, COPS2, COPS3, COPS4, COPS5, COPS6, COPS7A, COPS8, CORO1C, COX19, COX5B, COX6B1, CPNE1, CPNE3, CPOX, CPPED1, CPS1, CPSF1, CPSF6, CPT2, CPVL, CREB1, CRK, CRLF3, CRYL1, CRYZ, CS, CSDE1, CSE1L, CSK, CSNK2A1, CSPG4, CSRP1, CSTB, CSTF1, CSTF2, CTH, CTNNA1, CTNNB1, CTNND1, CTR9, CTSA, CTSD, CTSH, CTSZ, CTU2, CUL1, CUL2, CUL3, CUL4A, CUL4B, CUL5, CUTC, CWC22, CWF19L1, CYB5R2, CYCS, CYFIP1, CYRIB, DARS2, DAZAP1, DBNL, DCAF1, DCAF6, DCAF7, DCAF8, DCK, DCPH1, DCPS, DCTD, DCTN1, DCTN2, DCTN3, DCTN5, DCTPP1, DCUN1D1, DCXR, DDAH1, DDB1, DDHD2, DDX1, DDX17, DDX19A, DDX39A, DDX3X, DDX42, DDX46, DDX6, DECR1, DEK, DENR, DFFA, DGLUCY, DHFR, DHPS, DHRS11, DHRS4, DHTKD1, DHX15, DHX38, DHX40, DIABLO, DIAPH1, DIP2B, DIS3L2, DLD, DLG1, DLGAP4, DLGAP5, DNAJA1, DNAJB1, DNAJB11, DNAJC2, DNAJC3, DNAJC7, DNM2, DNMT1, DNPH1, DOP1B, DPH1, DPH5, DPH7, DPP3, DPP9, DPYSL2, DPYSL3, DRG1, DRG2, DSG2, DSP, DSTN, DTNBP1, DTYMK, DUS2, DUS3L, DYNC1H1, DYNLRB1, ECH1, ECHS1, ECI1, ECI2, ECPAS, EDC3, EEA1, EEF1A1, EEF1A2, EEF1D, EEF1G, EEF2, EFTUD2, EHBP1L1, EHD1, EHD4, EIF1, EIF1AD, EIF1AX, EIF1B, EIF2B1, EIF2B3, EIF2B5, EIF2S1, EIF2S3, EIF3B, EIF3D, EIF3E, EIF3F, EIF3I, EIF3J, EIF3K, EIF3L, EIF3M, EIF4A1, EIF4A2, EIF4A3, EIF4B, EIF4EBP1, EIF4EBP2, EIF4G1, EIF4G2, EIF5, EIF5A, EIF5B, EIPR1, ELAC1, ELAC2, ELAVL1, ELOC, ELP4, ELP6, EMD, EMG1, EML2, EML4, ENAH, ENO2, ENSA, ENY2, EPB41, EPB41L1, EPDR1, EPHX2, EPN1, EPN2, EPPK1, EPS15, EPS15L1, EPS8L2, ERAP1, ERC1, ERCC6L, EREG, ERO1A, ERP29, ESD, ESRP1, ETF1, ETFB, ETNK1, EVPL, EXOC7, EXOSC2, EXOSC4, EXOSC5, EXOSC6, EXOSC8, EXOSC9, EZR, FABP5, FABP6, FAF1, FAH, FAHD1, FAM114A1, FAM3C, FAM50A, FAM91A1, FANCI, FARSA, FARSB, FASN, FASTKD4, FBXL18, FBXO2, FBXO22, FBXW9, FCHO2, FDPS, FECH, FEN1, FERMT2, FHL3, FKBP15, FKBP1A, FKBP4, FKBP5, FLII, FLNA, FLNB, FLNC, FLYWCH2, FNBP1, FOXK1, FRA10AC1, FTO, FTSJ1, FUBP1, FUBP3, FUCA2, G3BP1, G6PD, GAA, GALK1, GALK2, GALM, GAMT, GAN, GANAB, GAPDH, GAPVD1, GART, GATD1, GATD3, GBA1, GBE1, GBF1, GCA, GCC1, GCC2, GCDH, GCLC, GCLM, GCN1, GDA, GDI1, GDI2, GEMIN5, GFM1, GFM2, GFPT1, GFUS, GGH, GIGYF2, GINS3, GINS4, GIPC1, GLA, GLMN, GLOD4, GLRX3, GLS, GMFB, GMPPA, GMPR, GMPS, GNA11, GNB1L, GNE, GNL1, GNPDA1, GNPDA2, GNS, GOLGA3, GOPC, GOSR1, GOT2, GPD1L, GPKOW, GPS1, GPX1, GRB2, GRHPR, GRIPAP1, GRK2, GRN, GRPEL1, GSDME, GSK3B, GSN, GSPT1, GSR, GSS, GSTO1, GSTP1, GTF2A1, GTF2A2, GTF2E1, GTF2F1, GTF2F2, GTF2I, GTF3C4, GTPBP10, GUSB, GYG1, GYS1, HABP2, HADH, HADHA, HADHB, HAGH, HARS1, HAT1, HBS1L, HCFC1, HDAC1, HDDC2, HDGF, HDGFL2, HDHD3, HDHD5, HDLBP, HEATR3, HEBP1, HEBP2, HECTD1, HERC4, HEXA, HEXB, HGH1, HGS, HIBADH, HIBCH, HIF1AN, HINT2, HIP1, HIP1R, HK1, HMBS, HMCES, HMGB3, HMGCS1, HMOX2, HNRNPA2B1, HNRNPC, HNRNPH1, HNRNPH3, HNRNPK, HNRNPL, HNRNPM, HPCAL1, HPF1, HSD17B10, HSD17B4, HSD17B8, HSDL2, HSP90AB1, HSP90B1, HSPA13, HSPA14, HSPA4, HSPA4L, HSPA9, HSPD1, HSPE1, HSPE1-MOB4, HSPH1, HTATSF1, HTRA2, HUWE1, HYOU1, HYPK, IARS2, IDE, IDH2, IDH3A, IDH3G, IDI1, IFI35, IFIT5, IFT27, ILF3, ILK, IMPA1, IMPA2, IMPDH2, INTS13, INTS14, INTS3, INTS4, INTS9, IPO11, IPO5, IPO7, IPO8, IPO9, IQGAP1, IRF2BP1, IRF3, ISOC2, IST1, ITGA3, ITGAV, ITPK1, ITSN1, IVD, JUP, KARS1, KCNAB2, KCTD10, KEAP1, KHSRP, KIAA1143, KIF11, KIF5B, KLC1, KLC3, KLHL36, KPNA1, KPNA2, KPNA4, KPNA6, KPNB1, KRT18, KRT8, KYAT1, KYAT3, L2HGDH, LACTB2, LAMC1, LANCL1, LARP4B, LARP7, LBR, LCMT1, LDHB, LEMD3, LEO1, LGALS1, LGALS3, LGALS3BP, LGALSL, LHPP, LIG1, LIMA1, LIMS1, LIN7C, LIPA, LLGL2, LMNA, LMNB1, LMNB2, LONP1, LPP, LRBA, LRPAP1, LRPPRC, LRRC20, LRRC47, LRRC57, LRRC59, LRRFIP2, LRSAM1, LSM1, LSM3, LTA4H, LTO1, LYPLA1, LZIC, LZTFL1, MACF1, MAD2L1, MAGED2, MAGOH, MAN2B1, MANF, MAP1B, MAP1S, MAP2K2, MAP2K3, MAP2K4, MAP2K7, MAP3K20, MAP4K2, MAP4K4, MAPK12, MAPK14, MAT2A, MAT2B, MBNL1, MCCC2, MCM2, MCM3, MCM4, MCM6, MCM7, MCMBP, MCTS1, MDC1, MDH1, MDH2, ME1, ME2, MED15, MEMO1, MEPCE, METAP1, METTL1, METTL14, METTL26, METTL3, MGME1, MINPP1, MIPEP, MIS18A, MLYCD, MMAB, MMUT, MNAT1, MOB1A, MOCS2, MON2, MORF4L1, MPI, MRPL37, MSH2, MSH6, MSN, MTA1, MTAP, MTDH, MTHFD1, MTREX, MVB12A, MVD, MYDGF, MYG1, MYH10, MYH14, MYH9, MYO1B, MYO1E, MYO6, N4BP1, NAA10, NAA15, NAA16, NAA25, NAA30, NAA35, NACA, NADK, NADK2, NAGA, NAGK, NAGLU, NAMPT, NANP, NAP1L1, NAPG, NAPRT, NARS2, NASP, NAXE, NCAPD2, NCBP1, NCKAP1, NCS1, NDRG1, NDRG3, NDUFA2, NDUFA8, NDUFAF5, NDUFS1, NDUFS2, NDUFV1, NDUFV2, NECAP1, NEDD1, NEDD4L, NEDD8-MDP1, NEK7, NEK9, NELFA, NELFB, NELFE, NENF, NFATC2IP, NFKB1, NFKB2, NFS1, NFU1, NHLRC2, NHSL3, NIF3L1, NIPSNAP3A, NIT2, NLE1, NLN, NLRP2, NMD3, NME1, NME7, NMT1, NONO, NOSIP, NPEPL1, NPEPPS, NPLOC4, NR2C2AP, NRAS, NRDC, NSF, NSFL1C, NSMAF, NSUN2, NSUN6, NT5DC1, NT5DC3, NTMT1, NUBP2, NUCB1, NUCLEOLIN, NUDC, NUDCD1, NUDCD2, NUDCD3, NUDT12, NUDT16, NUDT9, NUP107, NUP133, NUP155, NUP205, NUP214, NUP37, NUP50, NUP54, NUP58, NUP62, NUP85, NUP88, NUP93, NUP98, OARD1, OGA, OGDH, OGFOD1, OGFR, OGT, OLA1, OPLAH, ORC4, OSBP, OSTF1, OXCT1, OXR1, OXSM, OXSR1, P3H1, P4HA2, P4HB, PAAF1, PABPC4, PACS1, PACSIN2, PAF1, PAFAH1B1, PAFAH1B3, PAIP1, PAK1, PAK2, PAK4, PALD1, PALLD, PALM2AKAP2, PANK4, PAPOLA, PAPSS1, PAPSS2, PARN, PARP1, PAXX, PBK, PCBP1, PCCA, PCCB, PCID2, PCK2, PCLAF, PCMT1, PCNA, PCTP, PCYT2, PDCD10, PDCD2L, PDCD4, PDCD6, PDCD6IP, PDIA3, PDIA5, PDIA6, PDLIM1, PDLIM3, PDLIM5, PDLIM7, PDP1, PDPR, PDS5A, PDXP, PEPD, PFAS, PFDN4, PFKFB2, PFKL, PFKM, PFKP, PFN1, PFN2, PGAM1, PGD, PGK1, PGLS, PGM1, PGM2L1, PGP, PHACTR2, PHAX, PHGDH, PICALM, PIK3CB, PIK3R4, PIN4, PIP, PIP4K2C, PIR, PITPNA, PITPNB, PITPNC1, PITRM1, PKN1, PKN2, PKP3, PLA2G4A, PLAA, PLAU, PLBD2, PLCB3, PLCG1, PLCG2, PLEC, PLEKHA1, PLEKHF1, PLIN3, PLOD2, PLOD3, PLPBP, PLS1, PLS3, PM20D2, PMPCA, PMPCB, PNP, PNPO, PNPT1, POFUT1, POGLUT3, POLA1, POLD1, POLDIP2, POLR1G, POLR2B, POLR2G, POLR2M, POLR3C, POLR3F, POLR3G, POMP, PPA1, PPA2, PPAT, PPCS, PPIA, PPIB, PPIC, PPID, PPIF, PPIH, PPIL1, PPIL3, PPIL4, PPIP5K2, PPL, PPM1A, PPM1B, PPM1F, PPM1G, PPME1, PPP1CA, PPP1R12A, PPP1R14B, PPP1R14C, PPP1R2, PPP1R21, PPP1R7, PPP2CA, PPP2R1A, PPP2R1B, PPP2R2A, PPP2R5A, PPP2R5E, PPP3CA, PPP4R1, PPP4R2, PPP4R3A, PPP5C, PPP6C, PPP6R2, PPP6R3, PPWD1, PRCP, PRDX1, PRDX2, PRDX3, PRDX5, PRDX6, PREP, PREPL, PRIM1, PRIM2, PRKAG1, PRKCD, PRKCSH, PRKDC, PRMT1, PRMT5, PRPF19, PRPF3, PRPF31, PRPF40A, PRPS2, PRPSAP1, PRPSAP2, PRRC2A, PRRC2C, PSAT1, PSMB9, PSMC1, PSMC3, PSMC3IP, PSMD11, PSMD14, PSMD5, PSMD9, PSME2, PSME3, PSPH, PSTPIP2, PTER, PTGES2, PTGR1, PTGR2, PTGR3, PTK7, PTMA, PTPN11, PTPN6, PTRHD1, PUDP, PUS1, PUS7, PYCR1, PYCR2, PYGB, PYGL, PYROXD1, QDPR, QTRT1, QTRT2, RAB10, RAB11B, RAB12, RAB14, RAB18, RAB1A, RAB1B, RAB2A, RAB3GAP1, RAB3IL1, RAB4A, RAB5B, RAB5C, RAB6A, RAB7A, RABEP1, RABEPK, RABGAP1, RABGEF1, RABGGTA, RABGGTB, RABL6, RAC1, RACK1, RAD1, RAE1, RALBP1, RAMAC, RAN, RANBP3, RANGAP1, RAP1GDS1, RARS1, RB1, RBBP4, RBBP5, RBBP7, RBBP9, RBM12, RBM25, RBM26, RBM3, RBM39, RBX1, RCC1, RCC2, RELA, RELCH, RFC2, RFC4, RFC5, RGS10, RHEB, RHOA, RIC8A, RIDA, RIMOC1, RIOK1, RIPK1, RIPK2, RMC1, RNASEH2A, RNASEH2B, RNF114, RNF2, RNF20, RNGTT, RNMT, RNPEP, RO60, ROCK1, ROCK2, RPA1, RPA3, RPAP3, RPIA, RPL11, RPL22, RPL23, RPL23A, RPL28, RPL29, RPL3, RPL34, RPL37, RPL7, RPRD1A, RPRD1B, RPRD2, RPS10-NUDT3, RPS16, RPS17, RPS19, RPS27A, RPS5, RPS6KA1, RPS6KB1, RPUSD2, RRAGC, RRM1, RRM2, RRP9, RSF1, RSRC2, RSU1, RTCA, RTF1, RTRAF, RUFY1, RUFY3, RUVBL1, RUVBL2, S100A10, S100A16, SAE1, SAMHD1, SAP18, SAR1B, SART3, SBDS, SBNO1, SCFD1, SCLY, SCP2, SCPEP1, SCRN1, SCYL1, SCYL2, SDE2, SEC14L4, SEC22B, SEC23IP, SEC24A, SEC24C, SEC24D, SEC31A, SEH1L, SEPHS1, SEPHS2, SEPTIN2, SEPTIN7, SEPTIN8, SEPTIN9, SERPINB1, SERPINB5, SERPINB6, SERPINB8, SERPINB9, SERPINE1, SERPINH1, SET, SETD3, SF1, SF3A1, SF3A3, SF3B3, SFN, SFPQ, SGTA, SH3BP1, SH3GLB1, SH3GLB2, SH3PXD2B, SHC1, SHMT2, SHOC2, SHTN1, SIAE, SIRT1, SIRT5, SLC4A1AP, SLK, SLTM, SMARCAD1, SMARCC1, SMC2, SMC3, SMC4, SMNDC1, SMS, SMYD5, SNAP29, SND1, SNF8, SNRNP200, SNRNP70, SNRPA, SNRPA1, SNRPB2, SNRPD1, SNRPD2, SNRPD3, SNRPG, SNRPN, SNTB2, SNU13, SNX1, SNX2, SNX3, SNX4, SNX5, SORD, SPAG7, SPAG9, SPATA33, SPR, SPRYD4, SPTAN1, SPTBN1, SQOR, SREK1, SRI, SRM, SRP14, SRP54, SRP72, SRPRA, SRRT, SRSF11, SRSF3, SRSF7, SRSF9, SSB, SSBP3, SSH3, SSRP1, SSU72, STAM, STAMBP, STARD10, STAT1, STAT3, STIP1, STK10, STK11, STK24, STK3, STK39, STRAP, STRN, STRN4, STXBP1, STXBP2, SUB1, SUCLA2, SUCLG2, SUGP1, SULT1A3, SUPT16H, SUPT5H, SUPT6H, SUPV3L1, SURF2, SWAP70, SYF2, SYNE1, TAB1, TACC1, TACO1, TAF10, TAF15, TALDO1, TARDBP, TARS1, TARS2, TAX1BP3, TBC1D10A, TBC1D15, TBC1D23, TBC1D4, TBCA, TBCC, TBCD, TBCE, TBL1XR1, TCERG1, TCP1, TDP1, TERF2IP, TES, THADA, THEM4, THNSL1, THOP1, THUMPD3, TIAL1, TIGAR, TIMCC, TIMM44, TIPRL, TJP1, TKFC, TKT, TLE3, TLK2, TLN1, TMEM230, TNIK, TNPO1, TOR1B, TP53BP1, TP53I3, TP53RK, TPD52, TPD52L2, TPM2, TPMT, TPP2, TPR, TRA2B, TRAP1, TRAPPC3, TRAPPC6B, TRAPPC8, TRIM21, TRIM28, TRIM65, TRIOBP, TRIP10, TRIP13, TRMT1, TRMT10A, TRMT10C, TRMT5, TRMT6, TRMU, TSEN34, TSFM, TSG101, TSLIG3B, TSNAX, TSR1, TTC1, TTC27, TTC4, TUBA1B, TUBB3, TUBB4A, TUBB6, TUBE1, TUFM, TWF1, TWF2, TXLNA, TXLNG, TXNDC12, TXNDC17, TXNL4A, TXNRD1, TYMP, TYW5, U2AF2, UAP1, UAP1L1, UBA1, UBA2, UBA3, UBA6, UBAP2, UBE2G1, UBE2H, UBE2K, UBE2L3, UBE2O, UBE2R2, UBE2S, UBE2Z, UBE3A, UBE3D, UBE4B, UBFD1, UBL5, UBLCP1, UBR1, UBR2, UBR7, UBXN7, UFM1, UGDH, UGGT1, UGP2, UMPS, UNC45A, UNK, UPF1, USF2, USO1, USP10, USP11, USP13, USP14, USP15, USP39, USP47, USP48, USP5, USP7, USP8, USP9X, UTS2, VAC14, VAPA, VAPB, VARS1, VASP, VCL, VCP, VGF, VPS26A, VPS35, VPS36, VPS37C, VPS4A, VPS4B, VPS52, VRK1, VSNL1, VTA1, WAPL, WARS1, WASF1, WASF2, WASL, WBP2, WBP4, WDFY1, WDHD1, WDR1, WDR12, WDR18, WDR26, WDR4, WDR41, WDR44, WDR55, WDR70, WDR77, WDR82, WDSUB1, WIPF2, WRAP53, WRNIP1, WWTR1, XPNPEP1, XPNPEP3, XPO4, XPO5, XPO7, XPOT, XRCC4, XRCC5, XRN2, YARS1, YARS2, YKT6, YRDC, YWHAG, YWHAH, YWHAQ, YWHAZ, ZFAND5, ZFAND6, ZFYVE16, ZMIZ1, ZMIZ2, ZNF428, ZNF622, ZNF830, ZNRD2, ZPR1, ZWILCH, ZWINT

Column: mmc8.xlsx-all_unique-Supplementary_Table_9_Final_ranking_of_100_top_proteins_in_all_experiments_Excel
Genes (98): ACADVL, ACLY, ADH5, ARCN1, BPNT1, CBL, CCT7, CCT8, CDC37, CHORDC1, CLIC1, CLNS1A, CNOT1, CORO1C, CSRP1, CTSD, DCTN1, DCUN1D1, DNAJB1, DYNC1H1, ECI2, EIF2S1, EIF2S3, EIF3K, EIF5B, ETF1, EXOSC5, FARSA, FKBP1A, FKBP4, FLNB, FUBP1, G3BP1, GBE1, GEMIN5, GSTP1, HARS1, HCFC1, HGS, HNRNPH1, HNRNPK, HSD17B10, HSP90AB1, HSPA4, HSPA4L, IMPDH2, LMNA, LRRC59, MEPCE, MYH14, MYH9, NAA10, NAA25, NAMPT, NDRG1, NFKB2, NPLOC4, NT5DC1, PAFAH1B1, PARP1, PDIA3, PDLIM5, PDLIM7, PGK1, PLEC, PLS3, PPIF, PRDX1, PRKCSH, PRMT1, PSMC1, PSMC3, PTGR1, RAB7A, RAC1, RACK1, RAE1, RBM25, RCC2, RPA1, RPL23, RPL3, RPL34, SMARCC1, SSRP1, SUPT16H, TCP1, TLN1, TNPO1, TRIM28, TWF2, TXNRD1, UBE2L3, UBE2O, USP10, VARS1, VPS35, WASF2

Column: mmc1.docx-2-TPP_in_cell_and_lysate_FITExP_and_redox_proteomics
Genes (15): CHORDC1, CSRP1, DNAJB1, ECI2, EXOSC5, GBE1, GEMIN5, HSP90AB1, NAA25, NFKB2, PDIA3, PDLIM7, PSMC1, RAC1, TXNRD1

Column: mmc1.docx-2-TPP_in_cells_and_lysate_and_FITExP
Genes (15): ALDH1B1, CCS, CHORDC1, CTR9, DNAJB1, FABP5, HPCAL1, LARP7, NFKB2, PITRM1, PKN2, PRDX1, RTCA, TXNRD1, WDR26

Column: mmc1.docx-2-TPP_in_cells_and_lysate
Genes (17): ALDH1B1, ASH2L, CCS, CHORDC1, DCTN2, DHFR, ECI2, ELAVL1, HTATSF1, NFKB2, PITRM1, RAC1, RB1, SSRP1, TRMU, TXNRD1, WDHD1

Column: mmc1.docx-6-Gene_name
Genes (10): EREG, MAP2K3, PHF5A, PLRG1, PRDX5, RRM1, SRXN1, TES, TOP1, TXNDC5
